Paper: PMC7689156
Source: Rummagene, which extracts columns of genes from supplementary tables. Genes are given as human symbols even where the study used another organism, and not in the table's order.

Column: Data_Sheet_1.docx-0-Gene_name
Caption: reported association results. Finally, 64 candidate variants were selected for further genotyping and analyzing (**Supplementary Table S1**)  Click here for additional data file
Genes (54): FCN2, TLR9, IL6, REL, SERPINE1, CFH, TONSL, IL1B, MYLK, PROC, HLA-G, LBP, LY96, HSPA12A, NOS2, IRAK3, CD14, FER, TLR1, CARD8, CD86, CXCL8, HSP90AB1, MBL2, TGFB2, CDON, MAP3K14, NLRP3, IRAK4, IL1RN, IL17A, HMOX1, TLR2, TIRAP, TRAF6, LTA, NFKB1, TOLLIP, SOCS7, TNF, TREM1, IL10, PPARG, NOS3, FCGR2A, ADD1, IL4, MIF, DIO2, HMGB1, SEMA4G, TNFRSF1B, TLR4, CISH

Column: fgene-11-545564.nxml--Gene
Caption: genetic variants on sepsis risk, a random forest algorithm was applied. As shown in **Table 1**  Seventeen selected genetic variants with MDA > 1 by random forest algorithmNOS2FERTONSLPPARGNOS3MD2SEMA4GHMOX1PROCCXCL8HSPA12AMYLKFCN2TLR9TOLLIPIL4
Genes (16): FER, PROC, MYLK, NOS2, HSPA12A, SEMA4G, PPARG, TOLLIP, CXCL8, FCN2, IL4, LY96, TLR9, NOS3, TONSL, HMOX1
